Source: Rummagene, which extracts columns of genes from supplementary tables. Genes are given as human symbols even where the study used another organism, and not in the table's order.

Genes (1894): A1BG, A2M, AAMP, AASS, ABCA3, ABCB10, ABCB9, ABCD1, ABCF1, ABCF2, ABHD15, ABHD2, ABI2, ABI3, ABI3BP, ABLIM2, ABLIM3, ABRA, ABRACL, ACACB, ACE, ACHE, ACLY, ACOT11, ACSL6, ACSS1, ACSS2, ACTL6A, ACY1, ADAMTS10, ADAMTS12, ADAMTS14, ADAMTS15, ADAMTS2, ADAMTS4, ADAMTS7, ADAMTS8, ADAMTSL1, ADAMTSL2, ADAMTSL3, ADAMTSL4, ADCK2, ADCY4, ADCY7, ADCYAP1R1, ADD1, ADGRA2, ADGRF5, ADGRL1, ADGRL2, ADGRL4, ADK, ADPRS, ADRM1, AEBP1, AFAP1L2, AFDN, AFTPH, AGAP1, AGAP5, AGBL3, AGPAT4, AGRN, AGT, AHR, AIF1L, AIMP1, AJM1, AJUBA, AK6, AKNA, AKT3, ALDH1B1, ALDH1L2, ALDH2, ALDH6A1, ALPK3, ALPL, ALYREF, AMD1, AMPD2, ANAPC16, ANAPC7, ANK2, ANKRD13B, ANKRD23, ANKRD29, ANKRD37, ANKRD44, ANKRD50, ANKRD6, ANKRD65, ANKS1B, ANKZF1, ANO2, ANP32A, ANP32E, ANTXR1, ANXA11, ANXA7, AP4S1, APBA1, APLNR, APOE, APP, AQP4, ARAP3, ARF1, ARF3, ARFGAP2, ARHGAP10, ARHGAP27, ARHGAP31, ARHGAP39, ARHGDIB, ARHGEF10, ARHGEF15, ARHGEF17, ARHGEF26, ARHGEF28, ARL14EP, ARL2BP, ARL4C, ARL6IP5, ARPC5, ARRB1, ARSD, ASAP2, ASAP3, ASB8, ASPN, ASTN2, ATG4A, ATL3, ATP1A4, ATP2B4, ATP6V0C, ATP6V0E1, ATP6V1E1, ATP6V1G1, ATP8B2, ATP9B, AUP1, B3GNT2, BACE1, BACE2, BBLN, BCCIP, BCKDK, BCL6B, BCLAF3, BEND5, BEND7, BET1L, BEX3, BGN, BLOC1S1, BLTP3B, BMP1, BNIP1, BOC, BOK, BOLA2, BOLA3, BORCS7, BRD2, BRD9, BRF2, BSDC1, BST2, BTBD19, BTF3L4, BTNL9, BUD31, C11orf58, C12orf75, C17orf113, C18orf54, C1QTNF2, C1QTNF3, C1QTNF5, C1QTNF9, C1orf54, C20orf96, C3orf38, C3orf70, C4orf54, C8orf33, C9orf78, CA11, CABP4, CACHD1, CACNA1C, CACNA1S, CACNB3, CACNG1, CADM2, CALML6, CAMK2A, CAMK2B, CAMK2N1, CAPN3, CAPN5, CAPN6, CAPN8, CARD10, CARD6, CARM1, CASP3, CASP4, CASP7, CASQ2, CAV1, CAV3, CAVIN2, CBL, CBLN3, CBR1, CBX1, CBX2, CBX7, CC2D2A, CCAR1, CCAR2, CCDC102A, CCDC107, CCDC154, CCDC167, CCDC191, CCDC192, CCDC57, CCDC80, CCDC88C, CCDC9, CCM2L, CCN4, CCNK, CCR10, CCT3, CCT4, CCT7, CD109, CD200, CD276, CD2BP2, CD300LG, CD34, CD93, CDAN1, CDC25B, CDC42EP1, CDC42EP5, CDCA3, CDCA5, CDH11, CDH23, CDH24, CDH5, CDK1, CDK2AP1, CDK5RAP2, CDK5RAP3, CDK6, CDKN1B, CDKN2B, CDR2L, CEBPZ, CENPF, CENPL, CENPO, CEP162, CEP164, CEP63, CERCAM, CETN3, CFAP107, CFAP53, CFAP61, CFDP1, CFI, CHADL, CHAMP1, CHD3, CHMP6, CHN1, CHRDL1, CHRNA7, CHST1, CHST11, CHST14, CHST2, CHSY3, CIAO2B, CIB2, CINP, CIRBP, CIZ1, CKAP4, CLCN2, CLCN5, CLDN15, CLDN5, CLEC11A, CLEC14A, CLEC7A, CLIC1, CLIC4, CLIP2, CLIP3, CLN8, CLPB, CLTCL1, CMC4, CMIP, CMSS1, CMTM3, CNBP, CNKSR3, CNN3, CNOT3, CNPPD1, CNPY4, CNRIP1, CNST, CNTNAP3B, COG1, COL15A1, COL18A1, COL1A1, COL1A2, COL24A1, COL3A1, COL4A1, COL4A2, COL5A1, COL5A2, COL5A3, COL6A1, COL6A2, COL6A3, COL6A6, COLEC12, COLGALT1, COLQ, COPZ1, COQ2, CORO1C, CPSF6, CPSF7, CPT1B, CPT1C, CPXM1, CRBN, CREG1, CRISPLD1, CRLF3, CRTAP, CRTC3, CRY2, CRYAB, CRYBG1, CRYL1, CSE1L, CSF2RB, CSGALNACT1, CSNK2B, CSTPP1, CTHRC1, CTNNA3, CTNNBIP1, CTNNBL1, CTSK, CUL7, CWC15, CWC22, CWF19L1, CWF19L2, CXCL16, CXCL9, CXCR4, CYB561, CYB5A, CYB5D1, CYB5R2, CYGB, CYP1B1, CYP4B1, CYP4X1, CYRIB, CYS1, CYTH1, CYYR1, CZIB, DAAM2, DACH1, DAP3, DAPK1, DAZAP1, DCAF15, DCAF4L1, DCHS1, DCLK3, DCPS, DCUN1D2, DDIT4L, DDR2, DDX19A, DDX23, DDX24, DDX27, DDX39B, DDX5, DDX51, DDX54, DDX56, DENND2A, DENND5A, DENND6B, DERA, DERL1, DERL2, DES, DGKE, DGKG, DHDDS, DHRS7B, DHX33, DHX9, DIABLO, DIO2, DIPK1B, DIPK2B, DKK3, DLC1, DLK1, DLL1, DLL4, DNAJB2, DNAJC5, DNAJC7, DNMBP, DNMT1, DNTTIP2, DOCK1, DOCK10, DOCK6, DOCK8, DOCK9, DOK4, DOLPP1, DPF2, DPH3, DPP9, DPY19L2, DRG1, DRG2, DTX4, DUS3L, DUSP18, DUSP19, DUSP29, DUSP6, DYRK3, EAPP, EBF3, ECM2, ECSCR, ECT2, EDNRB, EDRF1, EEF1AKMT3, EEF1D, EFCC1, EFHC1, EFNA1, EHD2, EHD3, EHD4, EIF1, EIF1B, EIF2AK2, EIF2B1, EIF2B5, EIF2S2, EIF3B, EIF3D, EIF4H, EIF5B, ELF4, ELK1, ELK3, ELL2, ELMO1, ELP2, EMC1, EMD, EMG1, EMID1, EMILIN1, EMILIN3, EML3, EML4, ENAM, ENDOD1, ENPP2, EPB41, EPB41L1, EPB41L2, EPC1, EPHB3, EPHB4, EPS8, EPSTI1, ERBB2, ERF, ERG, ERG28, ERMARD, ERRFI1, ERVK3-1, ESAM, ESYT2, ETS1, ETV4, EVA1B, EVC, EWSR1, EXOC3L1, EXOC3L2, EXOG, EXOSC2, EXOSC8, EXT1, EXT2, F11R, F2R, F3, FAAH, FABP4, FABP5, FAM111A, FAM124B, FAM133B, FAM161B, FAM180B, FAM181A, FAM216A, FAM241A, FAM43A, FAM50B, FANCA, FANCI, FAP, FARP1, FAT1, FAT3, FBLIM1, FBLN7, FBXL7, FBXO21, FBXW9, FCER1A, FEZ2, FGD5, FGFR4, FGL2, FHIT, FIBIN, FKBP10, FKBP11, FKBP15, FKBP1A, FKBP9, FLI1, FLOT1, FLRT3, FLT4, FMNL3, FMO3, FN1, FNDC4, FOXJ3, FOXS1, FPGS, FRAT2, FRMD1, FRMD4A, FRS3, FRZB, FSCN1, FUS, FUT1, FXR1, FXR2, FXYD6, FYN, FZD10, FZD4, FZD6, G3BP1, GABARAP, GABBR1, GABPB2, GAL3ST1, GALNS, GALNT10, GAS2, GASK1B, GDI1, GDPD3, GDPD5, GEMIN2, GET4, GGPS1, GGT5, GID8, GIMAP1, GIMAP5, GIN1, GIPC3, GIT1, GJA1, GJA4, GJC1, GLI3, GLMP, GLUD1, GLUL, GLYCTK, GMFG, GNAI1, GNAO1, GNAZ, GNG11, GNG2, GNL2, GOLGA7B, GOSR2, GP1BA, GPAT3, GPATCH8, GPC1, GPER1, GPI, GPIHBP1, GPKOW, GPM6B, GPN3, GPR137, GPR153, GPR160, GPR161, GPR162, GPR173, GPR176, GPR179, GPR4, GPRASP2, GPS1, GPSM1, GPX7, GPX8, GRAMD1B, GRB2, GREB1L, GRIP1, GRPEL2, GRSF1, GSPT2, GSR, GSS, GSTP1, GSTZ1, GTF2H5, GTPBP4, GUCA1B, GUCY1A2, GVQW3, GXYLT2, H1-2, H3-3B, H4C8, HAAO, HACL1, HADH, HARS1, HARS2, HCFC1R1, HCN3, HDAC3, HDAC5, HECW2, HELZ2, HEMK2, HEPH, HERC3, HEXIM2, HEY1, HEYL, HHATL, HHEX, HHIPL1, HIBCH, HIC1, HIC2, HIP1, HIP1R, HK1, HMGN2, HMGXB4, HNRNPA1, HNRNPA2B1, HNRNPA3, HNRNPC, HNRNPD, HNRNPDL, HNRNPH2, HNRNPH3, HNRNPL, HNRNPM, HNRNPR, HOGA1, HPDL, HR, HSD11B1, HSD11B1L, HSD11B2, HSD17B1, HSP90AA1, HSPA12B, HSPA14, HSPA1A, HSPA5, HSPG2, HTR7, HTRA1, HYAL2, HYI, HYPK, ICA1, ID2, ID3, IDS, IFI16, IFI27, IGF1, IGF2, IGFBP2, IGFBP3, IGFBP4, IGFBP7, IGSF3, IK, IKBIP, IKBKB, IL17D, IL17RA, IL34, IL3RA, ILKAP, IMP3, IMPDH1, IMPDH2, INPP1, INPP5D, INTS12, IQCB1, IQSEC3, IRAG2, IRAK1, IRS2, ISCA2, ISLR2, ITGA1, ITGA6, ITGAX, ITGBL1, ITIH5, ITM2C, ITPKB, ITPRIPL1, ITPRIPL2, IZUMO4, JAGN1, JAM2, JAM3, JAML, JCAD, JMJD1C, JSRP1, KARS1, KAT5, KAT7, KATNAL1, KAZALD1, KBTBD11, KBTBD2, KBTBD4, KCNC3, KCNC4, KCND3, KCNE4, KCNH2, KCNJ8, KCNMB3, KCNMB4, KCNQ4, KCP, KCTD10, KCTD12, KCTD17, KCTD18, KCTD2, KCTD3, KDR, KHDC4, KHDRBS1, KIAA1755, KIF26A, KIF3C, KIF7, KIRREL1, KIT, KITLG, KL, KLF16, KLHL40, KLHL42, KLHL5, KLHL6, KNTC1, KRABD2, KREMEN1, KRI1, L3MBTL2, LAMA2, LAMA3, LAMA4, LAMB1, LAMB2, LAMC1, LAMTOR1, LANCL1, LAPTM4A, LARP4B, LAS1L, LASP1, LBHD1, LCLAT1, LCN10, LCNL1, LDAF1, LDB2, LDB3, LDLRAD2, LENG8, LFNG, LGALS9, LGI1, LGI4, LGR5, LHFPL6, LIN52, LINS1, LIPT1, LMAN2L, LMBRD1, LMCD1, LMNB1, LMO1, LMO2, LMTK1, LNX1, LOX, LOXHD1, LOXL2, LOXL3, LOXL4, LPAR6, LPIN3, LRCH1, LRIF1, LRP2BP, LRPAP1, LRRC47, LRRC56, LRRC66, LRRC8A, LRRC8C, LRRFIP1, LRRN2, LSG1, LSM12, LSM5, LSP1, LTB4R2, LUC7L2, LUM, LURAP1L, LUZP1, LXN, LYN, LYNX1, LYPLA1, LYPLA2, LYRM1, M6PR, MACIR, MAL, MAMDC4, MAMLD1, MAN2B1, MAN2C1, MANSC1, MAP3K12, MAP4K2, MAP4K4, MAPK12, MAPKAPK5, MARCKS, MARCKSL1, MAT2A, MATN2, MBOAT2, MC1R, MCF2L, MCFD2, MCTP1, MDGA1, MDK, MEAF6, MECOM, MED21, MED24, MED4, MED7, MEIS3, MEMO1, MEOX2, MESD, MEST, METAP2, METTL14, METTL22, METTL8, MEX3B, MEX3D, MFAP2, MFGE8, MFSD6, MGAT3, MGAT4B, MGLL, MICAL1, MICALL1, MIDEAS, MINDY4, MKI67, MKNK2, MLKL, MMP11, MMP14, MMP2, MMP23B, MMP28, MMRN2, MORF4L1, MORF4L2, MPHOSPH8, MPST, MRC2, MRFAP1, MRFAP1L1, MROH7, MRPL20, MRPL42, MRPL49, MRPL50, MSH4, MSN, MSS51, MT-CO3, MT2A, MTCL1, MTCL2, MTCP1, MTHFD2, MTNAP1, MTREX, MVD, MXRA5, MXRA8, MYBPC1, MYCL, MYCT1, MYD88, MYH1, MYH10, MYH2, MYL1, MYL2, MYLK2, MYO1B, MYO1D, MYO1E, MYO6, MYOC, MYOM2, MYOM3, MYOT, MYOZ2, N4BP3, NAE1, NAIF1, NAMPT, NAP1L4, NAPA, NAV1, NBDY, NBEAL2, NCAPD2, NCAPH2, NCOA5, NCOA7, NCSTN, NDEL1, NECAP1, NECTIN1, NELFCD, NENF, NETO2, NEU1, NEURL1B, NFATC1, NFATC4, NFIC, NFS1, NFYC, NGDN, NGEF, NGFR, NHLRC4, NHSL2, NHSL3, NIBAN2, NID1, NID2, NINJ2, NIPAL3, NIPSNAP3A, NKAP, NKAPL, NLRC4, NLRC5, NLRP1, NME2, NMRK2, NOC2L, NOL12, NOL4L, NOLC1, NOP58, NOS1, NOS2, NOTCH1, NOTCH3, NOTCH4, NOVA2, NPR1, NPRL2, NPTX1, NQO1, NR4A1, NRF1, NRK, NRM, NRP1, NRP2, NRSN2, NRXN2, NSFL1C, NSUN2, NSUN5, NT5C, NT5C2, NTAN1, NTF4, NUB1, NUCLEOLIN, NUDC, NUDCD3, NUDT6, NUDT8, NUP54, NUTF2, NXPE3, NYNRIN, OAF, OAS2, OAS3, OBSL1, ODF2, OGFOD3, OGN, OLFML1, OLFML2A, OLFML2B, OLFML3, OMD, OPN3, ORC3, OTOF, OTUD1, OTUD5, OXCT1, OXER1, P2RY2, P4HA2, P4HB, P4HTM, PA2G4, PAAF1, PABIR1, PABPC4, PABPC4L, PACRG, PAF1, PAG1, PAIP2B, PAN2, PAOX, PAPSS1, PAQR8, PARL, PARP3, PARP4, PARVA, PASK, PATZ1, PAX7, PBXIP1, PCBP4, PCDH1, PCDH12, PCDH17, PCDHGA3, PCDHGA6, PCGF2, PCGF5, PCNT, PCSK5, PDE7A, PDE7B, PDGFB, PDGFRB, PDIA4, PDLIM3, PDZD2, PEA15, PEAR1, PECAM1, PEG10, PEG3, PER2, PEX11B, PFDN2, PFDN5, PGF, PGK1, PHAX, PHETA2, PHF1, PHLDB2, PHTF1, PHYKPL, PIEZO1, PIGU, PIGV, PIGX, PIK3C2B, PIK3R6, PINX1, PIP4P1, PITHD1, PITPNM1, PKM, PKN3, PKNOX1, PKP1, PLA2G4B, PLA2R1, PLCD1, PLCG1, PLCG2, PLD2, PLEKHB1, PLEKHG1, PLEKHG2, PLEKHG5, PLEKHJ1, PLEKHO2, PLIN4, PLIN5, PLK2, PLN, PLOD1, PLP1, PLPBP, PLPPR4, PLS3, PLVAP, PLXDC2, PLXNB1, PLXNB3, PLXND1, PMAIP1, PML, PNISR, PNMA8B, PNMT, PNN, PNRC2, POGLUT2, POLA2, POLDIP3, POLE, POLG2, POLR2C, POLR3H, PON2, PPARD, PPIB, PPID, PPIE, PPIL2, PPL, PPM1K, PPP1R15A, PPP1R16B, PPP1R18, PPP1R1A, PPP1R1C, PPP1R27, PPP1R8, PPP1R9B, PPP2CA, PPP2R1A, PPP3CB, PPP6R2, PRC1, PRCP, PRDM1, PRDX1, PREX2, PRKACA, PRKX, PRMT1, PRMT5, PROS1, PRPF19, PRPF31, PRPF40A, PRPF40B, PRPF6, PRPS1, PRR29, PRR5L, PRRG1, PRRG3, PRRT4, PRSS12, PRSS50, PRUNE1, PRXL2B, PSD3, PSMA4, PSMA5, PSMB1, PSMB2, PSMB4, PSMC1, PSMC2, PSMC3, PSMC4, PSMD1, PSMD13, PSMD3, PSMD4, PSMD7, PSME3IP1, PSPC1, PTGDS, PTGES3, PTGFRN, PTGR1, PTK7, PTP4A3, PTPN9, PTPRE, PUSL1, PXDN, RAB13, RAB1A, RAB1B, RAB21, RAB30, RAB32, RAB43, RABGEF1, RABL3, RAD1, RADX, RAI14, RALB, RAMAC, RAMP2, RANBP3, RAP1GAP2, RAP1GDS1, RAP2A, RAPGEF5, RASA3, RASAL3, RASGRF2, RASIP1, RASSF2, RASSF4, RAVER2, RBFOX2, RBM12B, RBM25, RBM48, RBM8A, RBMX, RBMXL1, RBP1, RBP7, RCAN3, RCBTB1, RCBTB2, RCC2, RDH11, RECK, REELD1, RELA, REM1, RER1, RFC2, RFLNB, RFTN2, RGL1, RHOBTB2, RHOC, RHOJ, RIC3, RILPL2, RIMS4, RIN3, RNF125, RNF130, RNF135, RNF152, RNF168, RNF185, RNF44, RNPC3, RNPS1, ROBO4, ROGDI, RPA1, RPF1, RPIA, RPL10, RPL10A, RPL14, RPL19, RPL21, RPL22, RPL4, RPN1, RPP30, RPS19BP1, RPS24, RPS6KC1, RPS6KL1, RRAGA, RRBP1, RRM1, RSKR, RSL1D1, RSL24D1, RSRC2, RTCA, RTCB, RTN4, RUFY1, RUFY3, RUSC1, S100A16, S1PR1, S1PR3, SAMD11, SAMD14, SAMD5, SAMD9, SAP30BP, SARAF, SARNP, SASH1, SAYSD1, SBDS, SCAMP3, SCARA3, SCARF2, SCN1B, SCN2B, SCN4B, SCN7A, SCT, SCX, SDC3, SDC4, SDHAF1, SEC24C, SECISBP2, SEL1L3, SELENOF, SELENOH, SELENOK, SELENOM, SELENOT, SEMA5A, SEMA5B, SEMA6A, SEMA6B, SEPTIN4, SERPINH1, SF1, SF3A3, SFPQ, SFRP2, SFRP4, SFT2D2, SFXN3, SGTA, SH2B3, SH2D3C, SH3BGRL, SH3BGRL2, SH3BP2, SH3PXD2B, SH3TC1, SH3TC2, SHANK3, SHB, SHISA3, SHLD3, SIL1, SIMC1, SINHCAF, SIPA1, SIPA1L2, SIRT2, SIRT4, SIVA1, SKIC8, SKP1, SKP2, SLC16A12, SLC16A3, SLC16A5, SLC17A7, SLC19A1, SLC1A7, SLC23A2, SLC24A1, SLC25A12, SLC25A15, SLC25A38, SLC27A3, SLC2A10, SLC2A8, SLC30A1, SLC35B1, SLC35D4, SLC35E3, SLC35G1, SLC35H1, SLC36A2, SLC44A1, SLC4A11, SLC4A1AP, SLC6A6, SLC7A6OS, SLC7A8, SLC9A5, SLC9A6, SLC9A8, SLFN13, SLPI, SLU7, SMAD1, SMAD6, SMAGP, SMCO1, SMG5, SMIM10L2A, SMOC2, SMS, SMTNL1, SMUG1, SMYD3, SNAI2, SNAP23, SNAPC5, SNCAIP, SNRNP40, SNRPA1, SNX1, SNX2, SNX33, SOCS5, SOX12, SOX17, SOX4, SOX7, SOX8, SP2, SPARC, SPCS2, SPG21, SPIN1, SPRED1, SPRING1, SPRY1, SPRY4, SPRYD7, SPSB1, SPTBN1, SPTLC2, SRC, SRD5A1, SRGAP1, SRGAP2C, SRGN, SRP68, SRP9, SRPRA, SRRM2, SRRT, SRSF1, SRSF10, SRSF2, SRSF3, SRSF5, SRSF6, SRSF7, SRSF8, SSB, SSBP3, SSC4D, SSPN, ST6GALNAC3, ST6GALNAC6, ST7L, ST8SIA1, ST8SIA4, STARD13, STARD3NL, STARD5, STARD9, STAU2, STIP1, STK10, STK11, STK38, STK38L, STON1, STOX1, STRIT1, STS, STX16, SULF2, SULT1C4, SUMO3, SUN2, SUPT6H, SURF6, SUV39H1, SV2B, SVIP, SYCP2, SYNGAP1, SYNJ2BP, SYNPO2L, SYS1, SYT11, SYT7, SYTL2, SZRD1, TACC1, TACC3, TADA2A, TAF12, TAF15, TAF4, TAF7, TAGLN2, TAL1, TALDO1, TANC2, TANGO6, TARS3, TAS1R3, TASOR, TBC1D10C, TBC1D17, TBC1D9, TBCEL, TBL3, TBX2, TBXA2R, TCEA3, TCEAL1, TCEAL9, TCERG1, TCF4, TCIM, TCN2, TCP11L1, TDRP, TECRL, TEK, TENM4, TERF2, TET2, TET3, TFPI2, TGFB1, TGIF2, THBS4, THEMIS2, THSD1, THSD7A, THY1, THYN1, TIE1, TIMM22, TIMP1, TIMP2, TIPE1, TJAP1, TJP1, TKFC, TM2D1, TM2D3, TM4SF18, TMBIM1, TMBIM6, TMED10, TMEFF2, TMEM101, TMEM116, TMEM117, TMEM119, TMEM120A, TMEM120B, TMEM132A, TMEM144, TMEM165, TMEM222, TMEM255B, TMEM259, TMEM260, TMEM266, TMEM44, TMEM50B, TMEM54, TMEM59, TMEM63C, TMEM70, TMEM87B, TMEM98, TMIE, TMOD3, TMPO, TMSB10, TMSB4X, TMT1A, TNFAIP1, TNFRSF10D, TNFRSF19, TNFRSF21, TNFRSF25, TNFRSF4, TNK2, TNNC1, TNNT1, TOMM20, TONSL, TOP2A, TOX4, TP53I11, TP53I3, TPBG, TPD52L1, TPD52L2, TPM4, TPST1, TPT1, TRA2B, TRABD2B, TRAF3, TRAF4, TRAM2, TRANK1, TRAPPC2L, TRAPPC4, TRIB2, TRIL, TRIM16, TRIM22, TRIM39, TRIM8, TRMO, TRMT5, TRPC4AP, TRPT1, TRPV2, TSHZ3, TSLIG2, TSLIG3A, TSN, TSNAX, TSPAN11, TSPAN12, TSPAN13, TSPAN14, TSPAN18, TSPAN31, TSPAN7, TSPAN9, TTC28, TTC3, TTC38, TTC4, TTC7B, TTC8, TTL, TTYH3, TUBA1A, TUBA4A, TUBGCP2, TUSC2, TUSC3, TUT1, TXNDC5, U2AF1L4, UBAP1, UBAP2, UBAP2L, UBE2B, UBE2G2, UBE2I, UBE2L3, UBE2N, UBE2Q2, UBE2V2, UBP1, UBQLN2, UBTD1, UBTD2, UBXN8, UCP2, UCP3, UNC13D, UNC5B, UNC79, UPF3A, UPF3B, USHBP1, USO1, USP11, USP21, USP31, USP35, USP36, USP5, USP54, UTP3, UTP6, UTRN, VAMP2, VAMP3, VANGL1, VASH1, VCP, VCPKMT, VDR, VEGFD, VIPR1, VMO1, VPS41, VPS45, VPS8, VRK3, VSIR, VSTM4, VWA1, VWA7, WASF1, WBP11, WBP2, WBP4, WDCP, WDFY2, WDHD1, WDR53, WIPF1, WNT11, WSB2, WWTR1, XAB2, XAF1, XBP1, XIRP1, XPO4, XPR1, XRCC5, XRCC6, YAP1, YBX2, YEATS2, YES1, YIPF2, YJEFN3, YJU2, YTHDC1, YWHAB, YWHAE, YY1AP1, ZBTB22, ZBTB42, ZBTB46, ZC3H15, ZC3HC1, ZFP30, ZFP36L2, ZMAT1, ZMAT2, ZNF134, ZNF14, ZNF143, ZNF219, ZNF226, ZNF24, ZNF256, ZNF267, ZNF274, ZNF281, ZNF3, ZNF326, ZNF343, ZNF350, ZNF354A, ZNF366, ZNF404, ZNF416, ZNF418, ZNF441, ZNF444, ZNF486, ZNF497, ZNF503, ZNF521, ZNF565, ZNF574, ZNF587B, ZNF594, ZNF609, ZNF621, ZNF638, ZNF652, ZNF671, ZNF75A, ZNF76, ZNF771, ZNF784, ZNF792, ZNF8, ZNF830, ZNHIT3, ZPR1, ZSWIM4
Column: aging-12-104096-s001..xlsx-plaPRT_16-weeks_vs_Baseline-Unnamed_1
Caption: plaPRT, while 517 genes were changed only in metPRT. Gene lists are included in **Supplementary Table 1**

Genes (1340): A2M, ABCA3, ABCA7, ABCB9, ABCF1, ABHD1, ABHD2, ABI3BP, ABLIM2, ABT1, ACHE, ACSL6, ACSS2, ACTC1, ACVR1C, ACY1, ADAM15, ADAMTS10, ADAMTS12, ADAMTS13, ADAMTS14, ADAMTS15, ADAMTS2, ADAMTS7, ADAMTS8, ADAMTSL4, ADCY7, ADD1, ADORA1, ADRB2, AEBP1, AFAP1L2, AFG2B, AGAP5, AGK, AGPAT4, AGRN, AGT, AHR, AIF1L, AJM1, AJUBA, AK6, AKIP1, AKT3, ALDH1B1, ALDH2, ALDH6A1, ALDH9A1, ALPL, ALYREF, AMPD2, ANAPC16, ANKHD1, ANKRD1, ANKRD13B, ANKRD13D, ANKRD23, ANKRD35, ANKRD37, ANKRD46, ANKS6, ANP32E, ANTXR1, ANXA11, ANXA7, AP1G2, AP4S1, APBA1, APP, AQP4, AQP7, ARAP3, ARCN1, ARF1, ARFGEF3, ARHGAP10, ARHGAP22, ARHGAP27, ARHGAP36, ARHGAP39, ARHGEF15, ARHGEF17, ARHGEF2, ARHGEF28, ARHGEF37, ARL14EP, ARL15, ARL6IP5, ARL8B, ARMC9, ARMH3, ARRDC4, ASB11, ASB4, ASB5, ASB8, ASCL5, ASH2L, ASPN, ATG16L1, ATG9A, ATOH8, ATP1B3, ATP6V0C, ATP6V1G1, B3GALT4, BACE2, BAD, BAG2, BBLN, BCKDK, BCL9, BEX3, BGN, BICD2, BLTP3B, BMP1, BMPER, BOK, BOLL, BORCS5, BPGM, BRD3, BRD9, BRF2, BRME1, BSDC1, BTBD19, BTF3L4, BTG2, BTNL9, C11orf58, C16orf86, C1QTNF3, C1QTNF5, C1orf54, C1orf74, C20orf96, C21orf58, C22orf39, C3, C4orf54, CA11, CABP4, CACNA1A, CACNB3, CACNG1, CACNG8, CALCOCO2, CALML6, CAMK2A, CAMK2G, CAMK2N1, CAND2, CAP2, CAPN3, CAPN6, CAPS, CARD6, CARM1, CASP3, CAV1, CAV3, CAVIN3, CBLL1, CBLN3, CBR1, CBX1, CBX2, CBX7, CCDC117, CCDC136, CCDC192, CCDC57, CCDC8, CCDC80, CCDC88C, CCNE1, CCNK, CD109, CD200, CD276, CD300LG, CD59, CD93, CDC25B, CDC42EP5, CDCA3, CDH23, CDH24, CDH5, CDK1, CDK5RAP2, CDK6, CDKN1B, CDR2, CENPF, CENPO, CEP164, CEP57L1, CEP63, CERCAM, CFAP107, CFAP61, CHADL, CHAMP1, CHD3, CHFR, CHMP3, CHN1, CHRNA7, CHST14, CHST2, CHST7, CKAP4, CKM, CLCC1, CLCN2, CLCN4, CLDN5, CLEC11A, CLEC14A, CLEC2B, CLIC1, CLIC4, CLIP3, CLIP4, CLPB, CLTCL1, CMC4, CMSS1, CMYA5, CNKSR3, CNN3, CNOT11, CNPY4, COG1, COIL, COL14A1, COL15A1, COL18A1, COL1A1, COL1A2, COL24A1, COL3A1, COL4A1, COL4A2, COL5A1, COL5A2, COL6A1, COL6A2, COL6A3, COL6A6, COLEC12, COLGALT1, COPS3, COPZ1, CORO1C, COXFA4L2, CPXM1, CRABP2, CRACR2A, CRBN, CRISPLD1, CRKL, CRTAP, CRTC3, CRY2, CSE1L, CSF3, CSGALNACT1, CSPG4, CSTF2T, CSTPP1, CTCF, CTHRC1, CTNNBIP1, CTSK, CUL5, CYB561, CYB5D1, CYP17A1, CYP4B1, CYP4X1, CYRIB, DAAM2, DACH1, DACT3, DAPK1, DCHS1, DCLK3, DCP1A, DCTN1, DCUN1D2, DDX19A, DDX23, DDX24, DENND5A, DENND6A, DERA, DERL1, DGKG, DHRS7B, DHX33, DHX9, DIO2, DIPK1B, DKC1, DKK3, DLK1, DLL4, DNA2, DNAJB2, DNAJB9, DNAJC7, DNAJC9, DNHD1, DNMT1, DNTTIP2, DOCK6, DOCK9, DPF2, DPF3, DPP9, DPYSL2, DRG1, DTNB, DTX4, DUSP1, DUSP29, DYM, E2F1, ECD, ECM2, ECPAS, ECSCR, ECT2, EDNRB, EEF1A1, EEF1AKMT2, EEF2K, EFHC1, EFNA1, EHD2, EHD4, EI24, EIF1, EIF1AD, EIF1B, EIF2B5, EIF3B, EIF4H, ELK1, ELK3, ELMO3, ELN, ELP2, EMC10, EMD, EME2, EMILIN1, EMILIN3, EML3, EML4, EN2, ENAM, ENDOD1, ENG, ENTREP1, EPB41, EPC1, EPHA3, EPHB3, EPHB4, ERCC1, ERF, ERG, ERG28, ERGIC3, ESYT2, ETNPPL, EVA1B, EXOC3L1, EXOC6, EXOSC8, EXT2, EZH1, EZR, F10, F2R, FAAH, FABP5, FAM133B, FAM161B, FAM216A, FAM53C, FANCI, FAP, FARP1, FAT1, FBLIM1, FBLN7, FBXL22, FBXL7, FBXO21, FBXO31, FBXW9, FCER1A, FEM1A, FEN1, FERMT3, FEZ2, FGFR4, FGFRL1, FGL2, FHIT, FHL2, FITM2, FKBP10, FKBP11, FKBP15, FKBP1A, FLRT3, FNDC4, FOXJ3, FOXO4, FOXS1, FPGT-TNNI3K, FRZB, FSCN1, FTO, FUT1, FXR2, FXYD6, G3BP1, G3BP2, GABBR1, GADD45A, GAL3ST4, GARIN1A, GAS2L1, GASK1B, GBA1, GDPD5, GIPC3, GJA4, GLMP, GLS, GLT8D1, GLT8D2, GLUD1, GLUL, GMDS, GMPR2, GNA14, GNAI1, GNAO1, GNAZ, GNB4, GNG11, GNG2, GOLGA7B, GORASP2, GOSR2, GPHN, GPKOW, GPM6B, GPN3, GPR137, GPR161, GPR173, GPR176, GPSM1, GPT2, GRK4, GSR, GSTP1, GTF2H5, GTF3C5, GTPBP4, GUSB, GXYLT2, H1-2, H2BC21, H3-3B, H4C8, HAAO, HABP4, HACD1, HARS2, HAS3, HCFC1R1, HDAC5, HDGF, HECW2, HELLS, HEMK2, HENMT1, HEPH, HERC3, HEY1, HEYL, HHIPL1, HID1, HINFP, HIP1R, HLCS, HMGN2, HMGXB4, HNRNPA2B1, HNRNPA3, HNRNPC, HNRNPD, HNRNPDL, HNRNPH2, HNRNPH3, HNRNPL, HNRNPM, HNRNPR, HNRNPUL2, HPDL, HR, HSD11B1, HSD11B1L, HSD17B1, HSPA12B, HSPA14, HSPG2, HTRA1, HYI, ICA1, ID2, ID3, IDI1, IDS, IFT140, IFT52, IFTAP, IGF2, IGFBP2, IGFBP3, IGFBP7, IGFN1, IGSF11, IGSF3, IKBKB, IL31RA, IL34, IMP3, INO80B, INPP5A, INTS8, IQCE, IQCN, IRAG2, IRAK1, IRF7, ISCA2, ISLR2, ITGA10, ITGBL1, ITIH3, ITIH4, ITIH5, ITM2C, ITPR1, ITPRIPL1, ITPRIPL2, JCAD, JMJD8, JPH1, JSRP1, JUP, KARS1, KAT7, KATNAL1, KAZALD1, KBTBD4, KBTBD7, KCNA7, KCNC3, KCNC4, KCND3, KCNIP2, KCNJ12, KCNJ14, KCNJ8, KCNMB4, KCTD10, KCTD15, KCTD17, KDM3B, KHDC1, KHDRBS1, KIAA0232, KIAA1143, KIF11, KIF13B, KIF26A, KIF26B, KIF3C, KIF7, KIF9, KIRREL1, KLHL18, KLHL38, KLHL40, KLHL42, KLHL6, KNTC1, KPNB1, KPTN, KREMEN1, KYAT1, LACC1, LAMA3, LAMA4, LAMB1, LAMB2, LAMC1, LAMP2, LAMTOR1, LAMTOR3, LAPTM4A, LBHD1, LCNL1, LDAF1, LDB3, LETMD1, LFNG, LGI1, LHFPL6, LIMA1, LIN37, LINS1, LMAN2L, LMBRD1, LMOD1, LONP2, LONRF1, LOX, LOXHD1, LOXL1, LOXL2, LOXL3, LOXL4, LPAR6, LPIN3, LRIF1, LRPAP1, LRRC20, LRRC47, LRRC56, LRRC8A, LRRN2, LSG1, LSM12, LSM5, LSP1, LTB4R, LTB4R2, LTK, LUM, LYNX1, LYPLA2, LYRM1, M6PR, MAFB, MAGED2, MAL, MAMDC4, MAMLD1, MAN2B1, MANEAL, MAOB, MAP3K12, MAP3K6, MAP4K2, MAPK12, MAPK14, MAPK8IP1, MAPKAPK2, MATCAP1, MBOAT2, MC1R, MCCC1, MCF2L, MCFD2, MCTP1, MDK, ME2, MEAF6, MED21, MED24, MED4, MEIS3, MESD, MEST, METTL22, MEX3D, MFAP2, MICAL1, MICALL1, MKI67, MKNK2, MMP14, MMP2, MMP23B, MNMIP1, MOB4, MORF4L1, MORF4L2, MORN2, MPHOSPH8, MPP2, MRFAP1, MROH1, MRPL42, MRPS35, MRPS6, MSC, MSH4, MSRA, MSS51, MTCL2, MTHFD1, MTMR10, MTREX, MVB12B, MXRA5, MXRA8, MYBPC1, MYBPH, MYF5, MYH1, MYH3, MYL5, MYLK2, MYO15A, MYO1B, MYO1D, MYOC, MYOT, MYPN, N4BP3, NAE1, NAP1L4, NAV1, NBDY, NCAM1, NCOA5, NCSTN, NECAP1, NEK11, NELFCD, NETO2, NEU4, NEURL1B, NFATC1, NFATC3, NFIC, NIBAN2, NID1, NID2, NINJ2, NIPSNAP3A, NKAP, NKAPL, NLRP1, NME2, NMRK2, NOAZFP, NOL11, NOLC1, NOP58, NOTCH3, NOTCH4, NPHP4, NQO1, NR4A1, NRARP, NRBP2, NRK, NRM, NRSN2, NRXN2, NSUN2, NT5C2, NT5DC2, NTAN1, NTF3, NUB1, NUCKS1, NUCLEOLIN, NUDCD3, NUP98, NUS1, NYNRIN, OFD1, OGA, OGN, OLFML2A, OLFML2B, OSBPL7, OTOF, OXER1, P2RY2, P3H1, P4HB, P4HTM, PA2G4, PABIR1, PABPC1L, PABPC4, PAG1, PAIP2B, PARVA, PASK, PAX7, PCBP1, PCDH12, PCDH17, PCDHB15, PCIF1, PCNX2, PCSK5, PCYOX1, PDE11A, PDE7B, PDGFB, PDGFRB, PDZD11, PEA15, PEBP4, PECAM1, PEG10, PEX11B, PEX19, PFDN1, PGAP2, PHAX, PHETA2, PHTF1, PHYKPL, PIGV, PIK3R3, PIK3R6, PITHD1, PITPNM1, PKP1, PLB1, PLBD2, PLCG1, PLD1, PLEKHB1, PLEKHG2, PLEKHG4, PLEKHG5, PLEKHO1, PLIN4, PLIN5, PLPBP, PLPPR4, PLXDC1, PLXNB2, PLXNB3, PLXND1, PNPO, PNRC2, POLDIP3, POLR2C, PON2, POSTN, POU4F1, PPHLN1, PPIB, PPID, PPIL2, PPM1K, PPP1R1A, PPP1R8, PPP2R1A, PPP3CB, PPP4R1, PPP6R2, PRCP, PRDM10, PRDX1, PRDX6, PRKRA, PRMT2, PRMT5, PROM2, PRPF6, PRPS1, PRRG1, PRRT4, PRSS12, PRSS50, PRUNE1, PRUNE2, PRXL2B, PSMA2, PSMA4, PSMB1, PSMB2, PSMC2, PSMC3, PSMD1, PSMD13, PSMD2, PSMD3, PSMD4, PSMD7, PTGES3, PTGFRN, PTK7, PTPRE, PXDN, PYGO2, RAB13, RAB1B, RAB21, RAB32, RAB34, RAB3GAP1, RAB7A, RABL3, RAC1, RAD23B, RAF1, RAMAC, RAMP2, RANBP6, RAP1GDS1, RAP2A, RASA3, RASSF4, RBFOX2, RBM12, RBM8A, RBMX, RBP1, RCBTB1, RCC2, RCN3, RDH10, RDH14, REC8, RER1, RFLNB, RFT1, RGS11, RHEB, RHOBTB2, RHOC, RHOD, RHOJ, RIOK2, RIPK1, RIPK3, RLIM, RMND5A, RNF128, RNF152, RNF41, ROBO4, ROGDI, RPA1, RPIA, RPL22L1, RPL3, RPL3L, RPRD2, RRAGA, RRAS, RRM1, RSL24D1, RSRC2, RTCB, RTKN, RTN4, RUFY1, RUFY3, RUNX1, RUSC1, RXYLT1, RYK, S100A13, S100A16, S100A2, S100A4, S100A6, SAMD10, SAMD11, SAMD5, SAR1A, SAR1B, SARAF, SASH1, SBDS, SCN1B, SCNN1D, SCT, SECISBP2, SELENBP1, SELENOF, SELENOH, SELENOK, SELENOT, SEMA5A, SEMA6B, SEPTIN4, SEPTIN8, SERPINE1, SERPINH1, SF3A3, SFPQ, SFRP4, SFT2D1, SFT2D2, SFXN3, SH2B3, SH3BGRL2, SH3BP4, SH3PXD2B, SH3RF2, SH3TC1, SHANK3, SHB, SHD, SHKBP1, SIPA1L2, SIRT2, SIX1, SKP1, SLC16A5, SLC1A7, SLC25A15, SLC25A22, SLC25A35, SLC25A37, SLC27A3, SLC35A4, SLC35D4, SLC35E3, SLC39A10, SLC44A1, SLC48A1, SLC4A3, SLC5A1, SLC6A6, SLC8A3, SLU7, SMAD9, SMCO1, SMG8, SMOC2, SMPD3, SMS, SMTNL1, SNCAIP, SNRNP48, SNRPA1, SNW1, SNX19, SNX2, SNX5, SOCS5, SOX12, SOX4, SOX8, SP2, SPACA9, SPARC, SPARCL1, SPART, SPATA6, SPCS2, SPIDR, SPIN1, SPON1, SPOP, SPRED1, SPRYD7, SRGAP2, SRP68, SRP9, SRPRA, SRRD, SRSF1, SRSF2, SRSF3, SRSF7, SRSF8, SSBP3, SSC5D, SSPN, SSR1, SSX2IP, ST13, ST3GAL5, ST6GALNAC4, ST6GALNAC6, ST8SIA2, STARD9, STAT5B, STIM1, STK10, STK36, STK38, STMN3, STX1A, STX3, SULF2, SUN2, SUPT20H, SUPT3H, SVIP, SYNGAP1, SYNM, SYNPO2L, SYT11, SYTL2, SZRD1, TACC3, TACR2, TAF4, TAF7, TAF9, TAGLN2, TAL1, TALDO1, TANC2, TARS3, TBC1D10C, TBC1D17, TBCEL, TBX2, TCEA3, TCEAL9, TCIM, TCN2, TCTA, TDRP, TENM4, TEP1, TERF2, TET3, TGFB1, TGFB3, TGIF2, THAP1, THAP12, THBS3, THBS4, THSD1, THSD7A, THY1, TIE1, TIPE1, TIPE3, TK1, TLCD3A, TLE5, TM4SF18, TMBIM6, TMED10, TMEFF2, TMEM117, TMEM119, TMEM120A, TMEM132A, TMEM255B, TMEM266, TMEM44, TMEM47, TMEM50B, TMEM59, TMEM63C, TMEM70, TMEM87B, TMEM88, TMEM9, TMEM98, TMIE, TMOD3, TMSB10, TMSB4X, TMT1A, TMTC4, TNFRSF19, TNFRSF4, TNK2, TNPO3, TOB1, TOM1L1, TOM1L2, TOMM70, TOP2A, TOP3A, TOR4A, TOX4, TP53I11, TP53I3, TPBG, TPP2, TPRKB, TPT1, TRAF5, TRAK1, TRAM2, TRAPPC6A, TRAPPC9, TRIL, TRIM16, TRIM32, TRPC4AP, TRPT1, TRPV2, TSHZ3, TSLIG2, TSLIG3A, TSN, TSNAX, TSPAN12, TSPAN31, TSPAN7, TSPYL1, TTC3, TTC4, TTC7B, TTC8, TTF1, TTLL3, TTYH3, TUBA1A, TUBG2, TUBGCP3, TUSC3, TUT1, TXNDC17, UBAP1, UBAP2, UBAP2L, UBE2B, UBE2G2, UBE2I, UBE2K, UBE2L3, UBE2N, UBE2R2, UBE2S, UBE2V2, UBQLN2, UBTD1, UBTD2, UCP2, UNC5B, USHBP1, USO1, USP30, USP35, UTRN, VAMP2, VANGL1, VAPA, VASH1, VASH2, VAV2, VCP, VDAC1, VEZF1, VEZT, VILL, VIPR1, VKORC1L1, VMAC, VPS4A, VRK3, VSTM4, VTI1B, VWA1, VWA7, VWCE, WBP11, WBP2, WDFY2, WDR47, WDR53, WDTC1, WNT11, WSB2, WWTR1, XIRP1, XPNPEP3, XRCC4, XRCC5, XRCC6, YBX2, YEATS2, YIPF4, YME1L1, YTHDC1, YWHAB, YWHAE, ZBED11, ZBTB12, ZBTB22, ZBTB42, ZC3HC1, ZCCHC24, ZFP36, ZNF134, ZNF197, ZNF219, ZNF24, ZNF273, ZNF274, ZNF281, ZNF286A, ZNF354A, ZNF385D, ZNF446, ZNF565, ZNF574, ZNF611, ZNF626, ZNF638, ZNF671, ZNF738, ZNF75A, ZNF76, ZNF830, ZNF845, ZNHIT3, ZNRF1, ZSWIM4, ZXDA
Column: aging-12-104096-s001..xlsx-metPRT_16-weeks_vs_Baseline-Unnamed_1
Caption: plaPRT, while 517 genes were changed only in metPRT. Gene lists are included in **Supplementary Table 1**

Paper: PMC7655218
